Paper: PMC13621471 (part 2 of 6)
Gene lists read by software from the paper's tables and supplementary files (Rummagene). Names were converted to human gene symbols, whatever the organism studied; row order is not kept.

Column: 12864_2026_13146_MOESM6_ESM.xlsx-cluster2-Symbol
Genes (1124): AARS1, ABCA1, ABCB1, ABCB5, ABCC1, ABI3, ABRAXAS1, ABTB2, ACAP2, ACKR3, ACOD1, ACSL1, ACSL5, ADAM19, ADAMTS1, ADAMTS7, ADAR, ADGRG3, ADM, ADORA2A, ADPRH, AFF2, AFF3, AFG1L, AFTPH, AGO3, AGPAT5, AHCYL2, AHRR, AIRIM, AKAP6, AKIRIN1, AKT3, AMBRA1, AMPD2, ANGEL2, ANKH, ANKRD10, ANKRD17, ANKRD33B, ANKRD44, ANTXR2, ANXA6, AOAH, AP1S3, AP3D1, APLF, APP, AQP9, ARAF, ARAP3, AREG, ARF3, ARHGAP1, ARHGAP15, ARHGAP24, ARHGAP25, ARHGAP32, ARHGAP35, ARHGAP4, ARHGAP6, ARHGEF2, ARHGEF6, ARID3A, ARID3B, ARID4A, ARID4B, ARIH2, ARL14EPL, ARMC5, ARRDC4, ARSG, ASAP2, ASCC2, ASH1L, ATAD2B, ATF3, ATF5, ATG4D, ATG7, ATP10D, ATP11C, ATP6V0A2, ATP6V1B2, ATP8A1, ATP8B4, AVEN, AZIN1, AZU1, B3GLCT, B4GALNT2, B4GALT4, BACH2, BATF, BATF2, BATF3, BAZ2A, BCAS3, BCL2L11, BCL2L12, BCL2L14, BCL3, BICC1, BIN2, BIRC2, BIRC3, BLOC1S6, BLTP1, BMAL2, BNC2, BORCS5, BRD10, BRD2, BRD4, BTAF1, BTBD19, BTG2, BTG3, C1QL2, C1R, C1orf159, C1orf174, C1orf21, C21orf91, C2CD4A, C3orf38, C9orf72, CA4, CALHM6, CAMLG, CASP4, CAVIN3, CCDC170, CCDC186, CCDC50, CCDC6, CCDC69, CCDC80, CCL17, CCL2, CCL22, CCL5, CCL8, CCND2, CCNI, CCR2, CCR5, CCR7, CCSER1, CCZ1, CD14, CD180, CD1A, CD2, CD24, CD274, CD300A, CD300C, CD300H, CD300LB, CD36, CD37, CD38, CD40, CD44, CD52, CD69, CD74, CD80, CD86, CD99, CDADC1, CDC14A, CDC14B, CDCP1, CDK17, CDKN1B, CDKN1C, CEACAM21, CEMIP, CEP120, CEP350, CERS4, CFD, CHD1, CHD8, CHI3L2, CHST11, CHST12, CIRBP, CISD3, CITED2, CKAP4, CLASP2, CLEC4E, CLEC5A, CLIC2, CLU, CMKLR1, CNOT4, CNP, COX17, COXFA4L3, CPT1A, CREBBP, CREBL2, CRLF2, CSDE1, CSF2, CSF3, CST3, CTR9, CTSC, CTSH, CUL1, CUL3, CXCL9, CYB5R4, CYLD, CYP1B1, CYRIA, CYTIP, DAPK1, DAPP1, DCUN1D3, DDX6, DENND1B, DENND4A, DENND6A, DEPDC7, DEUP1, DHCR7, DHRS11, DHRS9, DHX58, DLG1, DLG5, DMXL2, DNAJB4, DNAJC1, DNMT3L, DOCK5, DTX2, DTX3L, DUSP16, DUSP2, DUSP8, DYRK3, EBI3, ECE1, EDNRB, EED, EEPD1, EGLN3, EGR1, EHBP1L1, EHD4, EIF4A2, EIF4E3, EIF4G3, ELF1, ELK3, ELMO1, ELOVL6, ENO1, EP300, EPAS1, EREG, ERG, ESCO1, ETS2, ETV3, ETV7, EVI5, EXOC2, EYA3, F13A1, F3, F5, FADS1, FADS3, FAM110A, FAM114A1, FAM149B1, FAM20A, FAM219A, FAM222A, FAR2, FBN2, FBXL15, FBXO11, FBXO30, FBXO34, FBXW7, FFAR2, FGD2, FGD3, FGF18, FGFR1OP2, FGL2, FLI1, FLNB, FLOT1, FLT3, FMNL2, FN1, FNBP1, FNDC3A, FOSB, FOXJ2, FOXP1, FRAT2, FRMD6, FRMPD4, FSCN1, FTSJ1, FXYD5, FXYD6, FYB1, G0S2, GABARAPL2, GADD45A, GADD45B, GADD45G, GALC, GALNT7, GAN, GAREM1, GBP4, GBP6, GCH1, GFPT2, GGTA1, GHSR, GIMAP1, GIMAP2, GIMAP4, GIMAP5, GIMAP7, GINS4, GLIS1, GLIS3, GLRX, GLT1D1, GLYR1, GNE, GPBP1, GPCPD1, GPR18, GPR65, GPR84, GPR85, GREB1L, GRIPAP1, GSAP, GSE1, GSK3B, GSPT2, GSTM3, GXYLT2, HAVCR2, HBB, HCK, HDAC8, HEATR9, HEBP1, HELB, HERC1, HERC5, HEXIM1, HGF, HIGD1C, HIP1, HIP1R, HIPK2, HK3, HLX, HPSE, HRH2, HSD11B1, HSD17B11, HSD17B7, HSH2D, HTR7, HTRA1, HUWE1, HYCC1, ICAM3, ICOSLG, ID3, IDO1, IDO2, IER2, IER3, IER5, IFI16, IFI44L, IFIH1, IFIT1, IFIT2, IFIT3, IFITM3, IFNAR1, IFNAR2, IFNGR1, IFNGR2, IGF1R, IGF2BP2, IGF2BP3, IGF2R, IGFBP7, IGSF23, IGSF6, IGSF8, IKBKE, IKZF1, IL10, IL10RA, IL10RB, IL12B, IL12RB2, IL15, IL18, IL18BP, IL18R1, IL1A, IL1R1, IL1R2, IL1RAP, IL21R, IL23A, IL23R, IL27, IL2RA, IL2RG, IL33, IL4I1, IL4R, IL6, IL7R, INPP4A, INPP4B, INPP5B, INPP5D, IPCEF1, IQSEC1, IRAG2, IRAK2, IRAK3, IRF1, IRF2, IRF2BP2, IRF3, IRF5, IRF7, IRF8, ISG15, ISG20, ITGA2, ITGAM, ITGB3, ITGB8, ITM2C, ITPR2, JAG1, JAK1, JAM2, JAML, JARID2, JUN, JUNB, KAT6B, KCNQ1, KCNQ3, KCNQ5, KDM1A, KDM1B, KIAA0513, KIF13A, KIF21B, KIF2A, KIRREL1, KIT, KLF12, KLF2, KLF3, KLF7, KLHL5, KLHL6, KMO, KMT2E, KMT5B, KTN1, LACC1, LAIR1, LAPTM4A, LAX1, LCLAT1, LCOR, LCP2, LDAH, LDLR, LDLRAD3, LEMD3, LIF, LIMD1, LIMD2, LIN37, LPCAT2, LPO, LRBA, LRCH1, LRCH3, LRCH4, LRRC25, LRRK1, LYN, LYRM1, LYSMD2, MACC1, MACO1, MAFB, MAMDC2, MAML1, MAML3, MAN1A1, MAOA, MAP2K5, MAP3K14, MAP3K8, MAP3K9, MAP4K3, MAP4K4, MAPK4, MAPKAPK2, MARCHF1, MARCKS, MARCKSL1, MARF1, MARK4, MAST4, MBOAT2, MCCC1, MCEMP1, MCOLN2, MCTP1, MCTP2, MCU, MED13, MED13L, MED24, MED4, MEF2C, MEFV, MFSD1, MFSD2A, MGAM, MGAT5, MIER2, MINDY2, MISP3, MKLN1, MLLT11, MLXIP, MMP9, MNDA, MOB3C, MOB4, MOV10, MRPL52, MS4A4A, MS4A6A, MS4A7, MSC, MSI2, MT-ND6, MTCL1, MTCL2, MTMR1, MTMR3, MTSS2, MXD1, MYBPC3, MYCBP2, MYLIP, MYO1C, N4BP1, N4BP2L2, NAA25, NABP1, NADK, NAMPT, NAV1, NCEH1, NCOA2, NCOA3, NCOA7, NDFIP1, NDNF, NECAP1, NEDD4L, NEXMIF, NFIL3, NFKB1, NFKBIB, NFKBIZ, NIBAN1, NIN, NINJ1, NIPBL, NLRC5, NLRP12, NLRP3, NOD2, NOS1AP, NOSIP, NOTCH1, NOTCH2, NQO1, NR4A1, NR4A2, NRDC, NRG1, NRP1, NRROS, NT5C3A, NT5DC2, NTN1, NTS, NUB1, NUFIP2, NUP98, NUPR1, NXN, OAZ2, OGFRL1, OLR1, ONECUT2, ORAI1, ORC4, OSBPL3, OSCAR, OSM, OXNAD1, P2RX1, P2RY8, PAFAH1B1, PAK1, PALM2AKAP2, PAM, PAN3, PANK3, PAPSS2, PARP14, PARP16, PARP8, PARP9, PARVB, PBX4, PCED1B, PCF11, PCGF3, PCNX1, PCNX4, PDCD1LG2, PDCD4, PDE4B, PDE4D, PDE7A, PDE7B, PDGFB, PDHX, PDPN, PEAK1, PECAM1, PELI1, PELP1, PF4, PFDN1, PHF11, PHF12, PHF21A, PHF23, PHF6, PHIP, PHTF1, PI4K2B, PIAS1, PICALM, PIGN, PIK3AP1, PIK3CG, PIK3R3, PILRA, PILRB, PIM1, PIM3, PIP5K1C, PKIB, PLA2G2D, PLA2G7, PLAAT3, PLAGL2, PLAU, PLBD1, PLCB1, PLCB4, PLCG2, PLEKHA5, PLK2, PLTP, PLXNA1, PLXNA4, PLXND1, PMAIP1, PMEPA1, PNKP, PNRC1, PORCN, POU2F2, PPARA, PPBP, PPFIBP2, PPIF, PPM1D, PPP1R10, PPP1R12C, PPP1R9B, PPP3CB, PRCP, PRDM1, PRDM4, PRDX1, PREX1, PRKAB2, PRKACB, PRKAR2B, PRKCA, PRKCH, PRKG1, PRMT1, PRR14, PRR7, PRRG1, PRRG4, PSEN1, PSMA2, PSMA6, PSTPIP1, PTEN, PTGES, PTGES3L, PTGS1, PTK2B, PTPN12, PTPN22, PTPN6, PTPN7, PTPN9, PTPRE, PTPRO, PWWP2A, PYCARD, QSER1, R3HDM4, RAB12, RAB30, RAB4B, RAB8B, RABEPK, RABGAP1L, RALGAPA1, RALGDS, RALGPS2, RAMP1, RANBP6, RAPGEF2, RASA3, RASAL2, RASSF2, RASSF6, RBFOX2, RBM3, RBM44, RBM5, RBPJ, RBPMS, RC3H1, RC3H2, RCAN1, RCBTB1, RCOR1, REEP3, REL, RELB, RELCH, RERE, RETN, REXO5, RFTN2, RGS16, RGS18, RGS2, RHBDD1, RHEBL1, RHOB, RIGI, RILPL2, RIN2, RIOK1, RIPK2, RIPOR2, RND3, RNF111, RNF114, RNF121, RNF125, RNF13, RNF138, RNF152, RNF19B, RNF213, RNF216, RNPC3, ROGDI, RPS12, RPS4X, RRAD, RRP1B, RRP36, RSRC2, RUNX2, S100A12, S100A4, S100A8, S100A9, SAA1, SAA2, SAMD8, SAMHD1, SAMSN1, SAR1B, SASH1, SAT1, SATB1, SCARB2, SCML2, SCN2A, SDS, SEC24A, SECISBP2, SEL1L3, SELL, SEMA3C, SEMA4A, SEMA6A, SENP6, SEPTIN12, SERPINB1, SERPINB2, SERPINB6, SERPINB7, SERPINB9, SESN2, SETD1B, SETX, SGPP1, SH2D1B, SH2D3C, SH3PXD2B, SHC3, SHLD1, SHOC2, SHQ1, SIGLEC10, SIGLEC8, SIK3, SIN3A, SIPA1L1, SLAMF7, SLAMF9, SLC11A2, SLC12A9, SLC15A4, SLC16A3, SLC16A7, SLC18A1, SLC1A2, SLC22A15, SLC25A19, SLC25A3, SLC25A30, SLC25A38, SLC2A6, SLC30A4, SLC30A7, SLC38A1, SLC38A2, SLC38A9, SLC39A12, SLC39A14, SLC43A2, SLC44A1, SLC49A4, SLC5A3, SLC6A9, SLC9A7, SLC9A8, SLCO3A1, SMAD3, SMAD4, SMARCA5, SMIM10L2A, SMOX, SNAI1, SNIP1, SNRNP48, SNRNP70, SNTB1, SNURF, SNX18, SNX29, SOCS1, SOCS2, SOCS3, SOD2, SP140, SP140L, SP3, SPECC1, SPHK1, SPOP, SPRED2, SRPRA, SRSF11, SSBP1, SSH2, ST6GALNAC4, ST6GALNAC6, ST7, ST8SIA4, STAMBPL1, STAT1, STAT3, STAT4, STAT5A, STAT5B, STEAP4, STK17B, STK24, STK3, STK38L, STK4, STON2, STRN3, STX11, STX3, STXBP1, STXBP2, STXBP5, SUCNR1, SULF2, SULT1A1, SUPT4H1, SV2C, SYN1, SYNE1, SYS1, TACC2, TAF1D, TAGAP, TAMALIN, TANK, TAOK3, TAP2, TATDN2, TAX1BP1, TBC1D2B, TBK1, TBXAS1, TCF4, TCP11L1, TDRD3, TDRD9, TEK, TERF2IP, TES, TET1, TFCP2, TFE3, TGFB1, TGIF2, TGM3, THBS1, THG1L, THOC2, TIAM1, TIFAB, TIMP1, TIPE1, TLE4, TLK2, TLR1, TLR2, TLR6, TM9SF3, TMBIM6, TMCC3, TMCO6, TMEM107, TMEM120B, TMEM131, TMEM131L, TMEM135, TMEM150C, TMEM154, TMEM156, TMEM164, TMEM176A, TMEM176B, TMEM86A, TMEM88, TMPRSS12, TNF, TNFAIP2, TNFAIP3, TNFAIP6, TNFRSF18, TNFSF11, TNFSF15, TNFSF8, TNFSF9, TNIP1, TNIP2, TNIP3, TNRC6B, TOX, TOX4, TP53I11, TPK1, TPMT, TPST2, TRAF1, TRANK1, TREM1, TREX1, TRIM21, TRIM24, TRIM47, TRIM5, TRIP12, TRPS1, TSPAN33, TSPAN5, TTC9, TTYH2, TUT7, TXNIP, TYK2, UBAC2, UBAP1, UBE3C, UBLCP1, UBN1, UBR2, UCK2, UNC93B1, USP12, USP15, USP18, USP38, USP8, UTP11, UVRAG, VAV3, VCAM1, VCAN, VDR, VHL, VPS13B, VPS37C, VPS54, VTI1A, WAPL, WDFY1, WFDC1, WNK1, WNK2, WWP1, XAB2, XAF1, XPR1, XYLT1, YAF2, YEATS2, ZBED5, ZBTB44, ZC3H12C, ZEB1, ZFAND3, ZFC3H1, ZFP2, ZFP36, ZFP36L1, ZFYVE9, ZGPAT, ZHX2, ZMYND8, ZNF148, ZNF175, ZNF276, ZNF408, ZNF473, ZNF618, ZNF629, ZNF638, ZNF652, ZNF804A, ZNF81, ZNF827, ZNRF1, ZRANB2, ZSWIM6, ZYG11B

Column: 12864_2026_13146_MOESM6_ESM.xlsx-126_genes_in_cluster2_and_ms-name
Genes (125): ABCA1, ABTB2, ADAMTS1, ANKH, AREG, ARID3A, BMAL2, BTG3, CCL2, CCL5, CD14, CD69, CD80, CEMIP, CLU, CSF2, CSF3, CXCL9, CYTIP, DCUN1D3, DHX58, DLG5, DUSP16, DUSP2, DUSP8, DYRK3, EBI3, ECE1, EDNRB, EEPD1, EGLN3, EREG, ETS2, F3, FADS3, FAM114A1, FFAR2, FGD2, FLT3, FRMPD4, G0S2, GALC, GFPT2, GPR85, HAVCR2, HBB, HERC5, HGF, HIP1R, HPSE, IFIT1, IFIT2, IL1RAP, IL23A, IL6, IL7R, IRAK2, JAML, KIF21B, KMO, LDLR, LDLRAD3, LIF, MACC1, MARCKSL1, MFSD2A, MGAM, MIER2, MLLT11, MT-ND6, MTCL1, MTCL2, NABP1, NCEH1, NLRP12, NRP1, NT5DC2, OSBPL3, OSCAR, OSM, P2RX1, PARP16, PBX4, PELI1, PKIB, PLEKHA5, PLK2, PLXNA1, PMAIP1, PPFIBP2, PRR7, PTGES3L, PYCARD, RAPGEF2, RASSF2, RBPMS, RIGI, RND3, S100A8, SAMSN1, SEMA6A, SERPINB2, SERPINB6, SERPINB7, SLC11A2, SLC16A3, SLC25A19, SLC39A12, SMAD3, SMOX, SNAI1, SNX18, SOCS3, TIMP1, TLR1, TLR2, TLR6, TMEM154, TMEM86A, TNFAIP2, TNFAIP3, TOX, TRANK1, TRIM47, VDR

Column: 12864_2026_13146_MOESM8_ESM.xlsx-Profile_0-Symbol
Genes (1442): A4GNT, AAK1, AASDHPPT, ABCA10, ABCA5, ABCA6, ABCA8, ABCB4, ABCB9, ABCC8, ABCF3, ABCG4, ABHD12, ABHD14B, ABI1, ABI3BP, ABRA, ABTB1, ACAD11, ACBD3, ACBD6, ACCSL, ACE2, ACER2, ACER3, ACOT9, ACP4, ACRV1, ACTN2, ACTN3, ACTN4, ACTR1B, ACVR1, ACVR1B, ACVR1C, ACVRL1, ACYP1, ADAM20, ADAM22, ADAM8, ADAMTS12, ADAMTSL4, ADGRF1, ADGRG5, ADH4, ADH5, ADRB3, ADSS1, AGAP2, AGAP3, AGBL5, AGO2, AGPS, AGR2, AHNAK2, AHSP, AIFM2, AKAP1, AKAP10, AKAP5, AKNA, ALDOC, ALG13, ALOX12B, ALPK3, ALS2, AMIGO3, ANKDD1A, ANKFN1, ANKRA2, ANKRD27, ANKRD60, ANO9, ANP32A, ANP32E, ANXA11, ANXA5, AP1B1, APBA3, APC, APOBEC2, APOBEC4, APOE, APOL6, ARAP1, ARF4, ARFIP2, ARG1, ARHGAP12, ARHGAP20, ARHGAP26, ARHGAP5, ARHGEF26, ARHGEF4, ARL13B, ARL14EP, ARL4A, ARL8B, ARLN, ARMC8, ARNT, ARPC5, ARPP19, ARRDC2, ARSA, ARSI, ART3, ARX, ASAP1, ASB14, ASCC3, ATF7IP2, ATG2A, ATL1, ATP5MC2, ATP5PO, ATP6AP1, ATP6V0A1, ATP6V0E1, ATP6V1C1, ATP6V1G2, ATXN2, ATXN3, AUH, AUTS2, AVL9, AVPI1, B2M, B3GAT2, B3GNT3, B9D1, BAG4, BAHD1, BBS1, BBS2, BCAR1, BCL2A1, BCL2L2, BCL6, BCL7A, BCL9L, BCORL1, BCR, BFAR, BHLHE40, BICRA, BLM, BLVRA, BMPR1A, BNIP3L, BNIPL, BOC, BOLL, BPIFB2, BPIFB4, BRAF, BRCC3, BRWD3, BSG, BST1, BTF3, BTN2A2, C12orf56, C16orf46, C17orf78, C19orf84, C1QL4, C1QTNF12, C1S, C1orf141, C1orf56, C2orf81, C7orf57, CA14, CA2, CABIN1, CABP4, CABYR, CACNA1H, CACNG1, CACNG5, CACUL1, CALHM4, CALML4, CAMK1, CAMK2B, CAMK2G, CAPG, CAPN11, CAPN12, CAPN7, CAPZB, CARHSP1, CASQ2, CATIP, CATSPERD, CAV1, CAVIN1, CBARP, CBFA2T2, CBX7, CC2D2A, CCAR1, CCDC102B, CCDC112, CCDC138, CCDC149, CCDC152, CCDC3, CCDC32, CCDC39, CCDC47, CCDC85B, CCDC88B, CCK, CCL11, CCL24, CCNF, CCNG2, CCNL1, CCNY, CCSER2, CD109, CD164, CD27, CD2AP, CD302, CD63, CD70, CD8A, CDA, CDC27, CDH18, CDH22, CDK19, CDKN1B, CDKN2C, CDKN3, CDNF, CELF1, CELF2, CELF6, CENPI, CEP43, CEP57, CEP68, CEP76, CERS6, CFAP410, CFAP95, CFAP99, CFDP1, CGN, CHCHD2, CHDH, CHMP2A, CHRAC1, CHRDL2, CHRNB1, CHRNB4, CHST14, CIC, CIDEB, CILP, CIMAP2, CIMIP2B, CIMIP4, CIPC, CKB, CKLF, CLASP1, CLCA1, CLCC1, CLCN3, CLCN7, CLCNKA, CLEC3B, CLK3, CLK4, CLOCK, CLSTN3, CLUL1, CMC1, CMPK1, CMSS1, CNFN, CNIH3, CNMD, CNN2, CNNM4, CNOT12, CNOT2, CNPY3, CNPY4, CNTFR, CNTNAP1, CNTROB, COL1A1, COL4A5, COPRS, CORO1C, COX7A2L, CPD, CPEB2, CPEB4, CPLANE2, CPOX, CPT1A, CRAMP1, CRHBP, CRY2, CRYBA1, CRYBG2, CRYL1, CSPG4, CSRNP1, CST3, CTDP1, CTIF, CTSF, CTSK, CTSS, CTXN1, CXCL14, CXXC5, CYB5R3, CYP11A1, CYP51A1, CYTH4, DAP, DAPL1, DAZAP1, DBP, DCAF5, DCDC2B, DCHS2, DCLRE1C, DCP2, DCTN4, DDB2, DDHD2, DDI2, DDIT4, DDT, DDX28, DECR2, DEGS2, DENND5A, DENND5B, DEPDC5, DERL1, DGCR2, DGKD, DGKZ, DHH, DHRS13, DHTKD1, DIO1, DIP2B, DLGAP3, DLGAP4, DNAAF6, DNAH2, DNAJB12, DNAJC25, DNAJC5, DNMT3B, DOCK2, DOP1B, DOT1L, DPP4, DPY19L1, DSC1, DSC2, DSCAML1, DSG3, DTNBP1, DTX1, DUOXA1, DUSP10, DVL1, DZIP1L, E2F8, E4F1, ECD, ECE2, ECI2, ECM1, EDEM1, EEF1A2, EEF1B2, EFCAB8, EFEMP2, EFHC1, EFNA1, EFNA3, EFR3A, EGFL8, EGFR, EIF1B, EIF2B2, EIF3H, EIF4E, EIF4H, ELL2, ELMO2, EMC9, EMP2, EMSY, EMX1, ENG, ENO1, ENO2, ENPP2, ENPP5, EPB41L2, EPHB2, EPHB6, EPM2AIP1, EPN2, EPRS1, EPS8L3, ERF, ERFL, ERGIC1, ERO1B, ESRP1, ESRRB, ESYT3, ETV6, EXOC5, EXOSC1, EZH1, EZH2, FADS6, FAF1, FAM131C, FAM167A, FAM168A, FAM168B, FAM221B, FAM222B, FAM240B, FAM43B, FAM47E, FAM81B, FAM89A, FBXL20, FBXO21, FBXO42, FBXO46, FBXO48, FDFT1, FDX2, FGF14, FGFR1, FGG, FHIP2A, FIGNL1, FILIP1L, FKBP10, FKBP1A, FKBP8, FLRT3, FNBP1, FNBP4, FNIP1, FNIP2, FOXO3, FRMD4B, FRRS1, FUNDC2, FYB2, GAB2, GABRB3, GABRP, GABRR2, GAD1, GALNS, GALNT3, GANC, GAPDH, GAREM2, GARIN1A, GATA1, GATA3, GCA, GCK, GCM1, GDF11, GDPD2, GFRA4, GGCX, GGN, GIN1, GIPC2, GIT1, GJA8, GLIPR1L1, GLO1, GLP1R, GLS, GLT8D2, GMCL1, GMEB2, GMFB, GNAI1, GNMT, GOLM2, GORASP1, GP1BB, GP6, GP9, GPBAR1, GPR137C, GPR155, GPR183, GPR22, GPR35, GPR37, GPR82, GPT2, GPX6, GRIN2A, GRIP2, GRSF1, GSDMB, GTPBP1, GTPBP8, GUF1, GXYLT2, GYG2, GYS1, GZF1, GZMK, H1-3, H2AX, H2AZ2, H2BC12, H6PD, HAUS7, HCRTR1, HDAC9, HEATR4, HECTD4, HELZ, HERC3, HEY2, HGFAC, HIF3A, HIGD1A, HIPK4, HLA-A, HLA-DRB1, HLA-G, HMOX2, HNRNPK, HORMAD1, HPCAL1, HPX, HRAS, HSBP1L1, HSD11B2, HSF5, HSPA12B, HSPA14, HSPA1L, HTR3B, HTR6, HTT, IBTK, ICAM5, IDH2, IFNLR1, IFT20, IFT52, IFT81, IL17C, IL27RA, ILDR2, IMPA1, INAFM2, ING2, INSIG1, INSL3, INSYN2B, INTS6L, INTU, IQCB1, IRF2, IRF6, IRS2, ISYNA1, ITCH, ITGA7, ITGB1, ITIH4, ITIH5, ITM2A, ITPKA, ITPR1, ITPRIPL1, JMY, JOSD1, JUN, KARS1, KASH5, KAT8, KATNAL1, KCNAB1, KCNH5, KCNH7, KCNIP4, KCNN3, KCNN4, KCNRG, KCNU1, KCTD17, KCTD6, KDM6A, KIAA1328, KIAA1755, KICS2, KIDINS220, KIFC2, KLF10, KLHDC9, KLHL1, KLHL32, KLHL33, KLK1, KLK15, KLK4, KLRF1, KMT2A, KMT2C, KMT5C, KNG1, KPNA1, KRAS, KRR1, L3MBTL3, LAMA1, LATS2, LEAP2, LENG9, LGALS3, LHX1, LIMCH1, LIN54, LIPE, LMNTD2, LNX1, LONP1, LONRF1, LOXHD1, LOXL4, LPAR6, LPCAT3, LPL, LPP, LRFN2, LRP11, LRP12, LRPAP1, LRRC34, LRRC38, LRRC42, LRRC58, LRRC66, LRRC72, LRRC75B, LRRN3, LRRTM3, LSM10, LSM14A, LSM2, LTA, LTC4S, LXN, LY75, LYPD5, LZIC, MACF1, MAD2L1, MAEA, MAEL, MAF, MAFF, MAK, MAN2C1, MAP1B, MAP3K19, MAP4K3, MAPK3, MAPRE1, MAST1, MAST2, MAST3, MBP, MCC, MCFD2, MCHR2, MCM10, MDGA2, MDK, MED20, MEF2D, MESP2, MEST, MET, METAP1, METTL25B, MFF, MFSD8, MGAT4A, MGLL, MGME1, MIA, MICB, MICOS10, MICU1, MIDEAS, MIEF1, MIIP, MINDY1, MISFA, MKNK1, MKRN2, MKX, MLH3, MLLT3, MMP16, MMRN2, MMS19, MOCS1, MPC2, MPHOSPH9, MPI, MRNIP, MROH1, MRPL16, MRPL54, MRPS27, MSTO1, MT-ATP8, MT3, MTCP1, MTERF2, MTHFS, MTMR12, MTRFR, MUC5B, MXD3, MXI1, MYBPC1, MYBPHL, MYL3, MYLK3, MYO16, MYO5A, MYORG, MYSM1, N4BP2, NAA40, NAB2, NACA, NAGS, NANS, NAPB, NCAM2, NCF2, NCKAP1, NCKAP5L, NCOA6, NDEL1, NDRG1, NDUFAF3, NEB, NEBL, NEUROD4, NFE2L3, NFIC, NFYA, NFYB, NGFR, NGLY1, NHS, NHSL3, NKAIN2, NKD2, NKPD1, NLRX1, NMB, NME1, NMNAT1, NMRAL1, NOAZFP, NOP53, NOS2, NPAS1, NPAS2, NPB, NPHS2, NR1I3, NR2E3, NRBP1, NRM, NRTN, NSD2, NT5M, NTNG2, NUMBL, NUP54, NUPR2, NXPH1, OASL, OCIAD1, OCRL, OFD1, OGDH, OGDHL, OPALIN, OR1D2, ORMDL3, OSBPL5, OSBPL7, OSBPL9, OVOL1, OXR1, OXSR1, P3H3, P3H4, P4HA1, P4HB, PABPN1, PACC1, PACS2, PACSIN2, PACSIN3, PAK4, PAK5, PALM3, PAOX, PAPSS1, PAQR7, PARP6, PATL1, PAX6, PCMTD1, PCSK2, PCSK9, PCYT2, PDCD6IP, PDE11A, PDE4C, PDE4D, PDE4DIP, PDGFRB, PDHB, PDIA5, PDXK, PDZD2, PERCC1, PEX10, PEX2, PFKFB3, PGAM1, PGAP6, PGF, PGM3, PGM5, PGP, PGRMC1, PHACTR1, PHB2, PHF10, PHF13, PHLDB1, PHYHD1, PI4K2A, PIAS2, PIF1, PIGBOS1, PIP5K1A, PITPNC1, PITX3, PIWIL2, PJA1, PKD2L1, PKLR, PLA2G4F, PLA2G6, PLA2R1, PLAUR, PLBD2, PLCD3, PLEKHA1, PLEKHF1, PLEKHG4B, PLEKHH2, PLEKHM1, PLEKHM2, PLEKHO2, PLIN3, PLIN4, PLN, PLOD1, PLPP5, PLPPR3, PLVAP, PNCK, PNOC, PNPO, PODXL2, POLA1, POLD2, POLH, POLM, POLR1G, POR, POSTN, POU2AF2, PP2D1, PPARD, PPARG, PPFIA3, PPFIA4, PPM1B, PPP1CB, PPP1R13L, PPP1R15A, PPP1R1A, PPP1R27, PPP1R3C, PPP1R3E, PPP2R2B, PRDM8, PRDX6, PRELID3B, PREPL, PRG4, PRICKLE3, PRKAR1B, PRKCQ, PRKD2, PRP4K, PRPF40B, PRPSAP2, PRRT2, PRRT3, PRSS23, PRSS41, PSAP, PSMC6, PTBP2, PTCRA, PTGES3, PTH1R, PTH2R, PTK6, PTP4A1, PTPA, PTPDC1, PTPN14, PTPN3, PTPRF, PTPRJ, PTPRU, PTX4, PUM2, PXYLP1, QSOX2, RAB13, RAB20, RAB23, RAB33A, RAB3A, RAB5A, RAB5B, RABIF, RAD51B, RAF1, RAG2, RALBP1, RAMP1, RANBP1, RANBP10, RAP1GDS1, RARA, RASA4, RASSF1, RASSF4, RB1, RBKS, RBM38, RBP5, RCOR2, RCOR3, RDH13, RDH5, REEP5, RELL2, RERE, REST, REV3L, RFC1, RHAG, RHBDD2, RHBG, RHOA, RHOB, RHOBTB3, RIMKLB, RIMS4, RIN3, RIOX1, RIOX2, RIPK4, RLIM, RMP64, RNF122, RNF123, RNF145, RNF157, RNF19A, RNF208, RNF43, RNF7, RORA, RPL10, RPL10A, RPL18, RPL21, RPL24, RPL34, RPL36, RPL7, RPL7A, RPRD1B, RPS15, RPS3, RPS3A, RPS5, RPS6KL1, RPUSD3, RRAGD, RREB1, RRM2, RSBN1, RTKN, RTN4RL2, RUBCN, RUMY1, RUSC2, RUVBL2, RYBP, S100B, S1PR3, SACK1D, SACS, SAMD3, SARNP, SART1, SASS6, SAXO5, SBF2, SBNO1, SBNO2, SCAF11, SCARB2, SCD, SCG5, SCMH1, SCN1B, SDC1, SDCBP2, SDHAF3, SEC11A, SEC14L1, SEC14L4, SECISBP2L, SEH1L, SEMA4C, SEMA4D, SEMA4G, SEMA6C, SEPTIN2, SEPTIN7, SERAC1, SERPINA11, SESN1, SETD5, SETD7, SF3B1, SF3B6, SFI1, SGCA, SGCB, SGPL1, SGPP2, SGSM2, SH3BGRL3, SH3BP1, SHF, SIDT1, SINHCAF, SIRT5, SLC16A14, SLC16A2, SLC16A3, SLC16A4, SLC16A6, SLC18A2, SLC19A3, SLC20A1, SLC22A23, SLC22A5, SLC25A31, SLC25A33, SLC25A40, SLC25A6, SLC26A2, SLC26A5, SLC27A1, SLC28A3, SLC29A1, SLC2A10, SLC2A7, SLC30A9, SLC35B4, SLC35F5, SLC38A1, SLC39A13, SLC39A2, SLC3A1, SLC49A3, SLC4A9, SLC60A2, SLC6A16, SLC6A20, SLC6A3, SLC6A5, SLC6A6, SLC6A8, SLC71A1, SLC7A1, SMAD2, SMAD9, SMG7, SMIM1, SMIM13, SMO, SMOC1, SMURF1, SNAP29, SNAPC1, SNPH, SNU13, SNX14, SNX15, SNX2, SNX25, SNX30, SNX33, SNX4, SOCS2, SOS1, SOWAHB, SOX10, SP9, SPACA1, SPAG4, SPAG5, SPAG9, SPATA24, SPATS1, SPECC1L, SPEG, SPG11, SPINK4, SPIRE1, SPMIP2, SPP1, SPRYD7, SPTBN2, SRA1, SREBF2, SRGAP1, SRP19, SRPK2, SRRD, SRSF12, SSC5D, SSH1, SSPN, SSR2, ST3GAL6, STAC2, STARD10, STARD9, STAT5B, STIM1, STIP1, STK35, STK40, STRA8, STRN, STX12, STX16, STX19, STX3, STX7, SUCO, SUGP2, SULT1C4, SUZ12, SV2B, SWT1, SYCP2, SYCP3, SYDE2, SYNC, SYPL1, SYTL3, TACR2, TAF10, TAF7L, TAF9B, TAGLN, TBC1D22A, TBC1D31, TBC1D7, TBCA, TCF20, TCF7L2, TESK2, TESMIN, TEX48, TFEB, TGDS, TGFB3, TGM2, TGM5, THOC1, TIA1, TIGD1, TIGD5, TIGIT, TIMD4, TIMM13, TIMP4, TIPARP, TJAP1, TJP2, TJP3, TLL2, TM4SF20, TMBIM1, TMC7, TMED7, TMEM106B, TMEM107, TMEM11, TMEM129, TMEM132A, TMEM132C, TMEM140, TMEM150B, TMEM170B, TMEM212, TMEM221, TMEM231, TMEM248, TMEM25, TMEM254, TMEM255B, TMEM38B, TMEM41B, TMEM65, TMEM74B, TMEM97, TMPRSS6, TMSB4X, TMTC2, TNFAIP1, TNFRSF18, TNFRSF21, TNNT1, TOLLIP, TOMM40L, TOMM7, TOP2B, TOP3A, TOP6BL, TOR1AIP2, TPI1, TPST1, TRA2A, TRABD, TRABD2B, TRAF4, TRAK1, TRAK2, TRAPPC4, TRIM15, TRIM17, TRIM29, TRIM34, TRIO, TRIP11, TRMT13, TRMT9B, TRNAU1AP, TRPM2, TRPM4, TSBP1, TSEN2, TSHR, TSHZ3, TSLIG1, TSPAN12, TSPO2, TSPYL4, TTC38, TTC6, TTF1, TTYH3, TUBB, TUBB2B, TUBB6, TUBGCP6, TUNAR, TVP23A, TXNDC5, TXNL4A, TXNL4B, UBA2, UBA6, UBC, UBE2QL1, UBR4, UBR5, UCN, UGT2A3, ULBP1, ULK4, UNC13B, UNK, UPP1, USF2, USP11, USP20, USP22, USP28, USP30, USP34, USP37, UTP15, UTP6, VCF1, VDAC2, VDAC3, VEGFA, VGLL4, VIL1, VIM, VPS37B, VPS37D, VPS4B, VSIG8, VSNL1, VWF, WASHC5, WDFY3, WDR37, WDR44, WDR45B, WDR54, WDR62, WDR91, WFS1, WIPF3, WNK4, WNT7B, WSB1, WTIP, XIAP, XK, XPO1, XRCC2, XYLT1, XYLT2, YTHDC1, ZBTB11, ZBTB2, ZBTB38, ZBTB4, ZBTB46, ZBTB48, ZBTB7B, ZBTB8A, ZC3H7A, ZCRB1, ZDHHC2, ZDHHC20, ZDHHC8, ZEB2, ZFAND6, ZFP36, ZFP36L2, ZFP82, ZFP92, ZFTA, ZMYM2, ZNF14, ZNF143, ZNF217, ZNF275, ZNF277, ZNF292, ZNF385D, ZNF395, ZNF438, ZNF471, ZNF511, ZNF516, ZNF521, ZNF526, ZNF555, ZNF565, ZNF592, ZNF609, ZNF630, ZNF646, ZNF664, ZNF667, ZNF706, ZNF77, ZNF853, ZSCAN2, ZZEF1
